Source: Rummagene, which extracts columns of genes from supplementary tables. Genes are given as human symbols even where the study used another organism, and not in the table's order.

Genes (24): PPP2R1A UNC13C NAALADL2 ACSL3 SLCO2A1 SELL ZNF415 RYK PLEKHA7 ATIC PUM3 SCYL3 HRH1 NYAP2 NTMT2 FARSB KIRREL3 PSTK GRIA4 IKZF5 ABCA12 SELE ACADSB RAB6B
Column: pone.0153423.s002.xlsx-SNPs_report-Gene
Caption: The 19 QTLRs (Table 2) were composed of a total of 1,111 array markers (**S1 Table**)  Annotation of genes performed using DAVID on line database with high classification stringency option and the FDR correction.Sheet 1. SNPs report. Sheet 2. Genes clustered. Sheet 3: Genes not clustered. Sheet 4: Kegg pathways.(XLSX)  Click here for additional data file

Genes (27): HRH1 PIGB EPHB1 ACSL3 F5 ACADSB SELL SELP AFDN RPS13 PPP2R1A RSL24D1 BUB3 ATG7 NME7 SELE CCR6 FN1 ANAPC13 PSTK PIK3C2A AP1S3 RPS6KA2 ATIC ABCC8 KCNJ11 ABCA12
Column: pone.0153423.s002.xlsx-Kegg_pathways-ID

Paper: PMC4831767
